Paper: PMC13336118
Source: Rummagene, which extracts columns of genes from supplementary tables. Genes are given as human symbols even where the study used another organism, and not in the table's order.

Column: ADVS-9999-e23944-s001.docx-0-Primers; ADVS-13-e23944-s001.docx-0-Primers
Genes (10): AREG, EFNA5, EREG, HGF, INSR, KITLG, KRAS, PDGFRA, SOS2, VEGFA
